Paper: PMC3672002
Source: Rummagene, which extracts columns of genes from supplementary tables. Genes are given as human symbols even where the study used another organism, and not in the table's order.

Column: npp2012253x10.xls-Sheet1-Unnamed_1
Caption: Click here for additional data file
Genes (117): LIPC PXYLP1 NRGN PAK2 KRTAP19-5 HOXB2 ENTREP1 VPS53 LAMC1 MT2A PIN1 ZNF217 INTS4 WNK3 AGPAT3 SFI1 RGS4 FAM13C PURG BAMBI THY1 ECE1 TNPO1 GM2A EMP1 NEURL2 GHR AGPAT4 NT5DC3 CDH23 DIRAS2 UQCRQ PTPN21 KANSL1L DDR2 ENTPD6 OR4P4 HOXC12 LEF1 CHGA SERPINA3 PDE6A B3GNT5 PCDHA5 SAT1 ADAMTSL5 ABCB5 DPF3 INSYN2A PKN1 TSPAN17 LY6G6F NR3C1 FN3KRP MICAL2 PEG10 TPO LZTS2 NEIL3 TRAPPC10 ADAMTS16 RB1 SLC12A1 SUSD2 SEMA3C SMTNL2 GLG1 EFCC1 TFCP2L1 CARMIL2 MYH2 FUZ LRRFIP2 MS4A2 SLC1A1 PLPP6 ERLIN2 MCEMP1 SPP1 HRK KBTBD11 KCTD2 CXCR1 RDX CDHR1 H6PD ELMOD3 SOX4 KLHL17 DIAPH1 STXBP4 SPEG ZNF273 UBXN7 ZNF169 ID1 SPRY2 ELAVL2 MEGF8 PPIL2 UBXN1 SLCO2A1 LPCAT2 SH3BP5 LY9 KIF18B INPPL1 DDN SLC9A7 NTRK2 SPAG9 PRKAA2 PTGES MCM9 MAN1A1 PYROXD1 DSG2

Column: npp2012253x8.xls-Sheet1-Unnamed_1
Caption: Click here for additional data file
Genes (18): ADAMTS16 LPCAT2 TFCP2L1 HOXB2 HRK PTGES MT2A SOX4 HOXC12 ID1 PKN1 ELAVL2 EMP1 INSYN2A B3GNT5 MEGF8 PEG10 GLG1

Column: npp2012253x9.xls-Sheet1-Unnamed_1
Caption: Click here for additional data file
Genes (9): DDR2 CYP2D6 H3C10 PCDHB8 ARRDC3 NRGN NR3C1 IL6 TMEM229A
